Source: Rummagene, which extracts columns of genes from supplementary tables. Genes are given as human symbols even where the study used another organism, and not in the table's order.

Genes (8): ATN1 ATXN1 ATXN7 ATXN3 CACNA1A HTT AR TBP
Column: v1.xml-Table_1-Disease

Paper: PMC6387631
